Paper: PMC3702282
Gene lists read by software from the paper's tables and supplementary files (Rummagene). Names were converted to human gene symbols, whatever the organism studied; row order is not kept.

Column: cddis2013193a.nxml--Gene_symbol
Caption: differences in other apoptosis-related targets, particularly the ones acting in the intrinsic apoptosis pathway (**Table 1**)  miR-129 regulated targets that are related to apoptosisBCL2BCL2A1BIRC3PARP2APAF1BAXCASP2CASP3CASP7CASP9MCL1
Genes (11): APAF1 BAX BCL2 BCL2A1 BIRC3 CASP2 CASP3 CASP7 CASP9 MCL1 PARP2
